Paper: PMC5504327
Source: Rummagene, which extracts columns of genes from supplementary tables. Genes are given as human symbols even where the study used another organism, and not in the table's order.

Column: CAM4-6-1837.nxml--Genes_included_in_test
Caption: The breakdown of mutations by cancer diagnosis is described in Table **4**  Number of mutations detected based on cancer diagnosisBRCA‐13–APC2MSH2BRCA2Mono‐MYH1MSH6BRCA1MLH1ATMBRIP1
Genes (9): APC BRCA1 BRCA2 EPCAM MLH1 MSH2 MSH6 MUTYH PMS2

Column: CAM4-6-1837.nxml--Gene_tested
Caption: The breakdown of mutations by cancer diagnosis is described in Table **4**  Number of mutations detected based on cancer diagnosisBRCA‐13–APC2MSH2BRCA2Mono‐MYH1MSH6BRCA1MLH1ATMBRIP1
Genes (10): APC ATM BRCA1 BRCA2 BRIP1 MLH1 MSH2 MSH6 MUTYH PMS2

Column: CAM4-6-1837.nxml--Mutations_identified
Caption: The breakdown of mutations by cancer diagnosis is described in Table **4**  Number of mutations detected based on cancer diagnosisBRCA‐13–APC2MSH2BRCA2Mono‐MYH1MSH6BRCA1MLH1ATMBRIP1
Genes (8): APC ATM BRCA1 BRCA2 BRIP1 MLH1 MSH2 MSH6
